Paper: PMC5802695
Gene lists read by software from the paper's tables and supplementary files (Rummagene). Names were converted to human gene symbols, whatever the organism studied; row order is not kept.

Column: 41398_2017_50_MOESM2_ESM.csv--Gene_body_counts_analysis
Caption: An overview of the RNA-Seq data analysis pipeline was given in Supplementary Fig. **1**  Supplementary Table 1
Genes (404): A1BG ABHD17A ABI2 ACER3 ADAM20 ADAM9 AGFG1 AKAP13 AKR7A2 AKT1 ALCAM ANAPC11 ANKIB1 ANO5 APC2 ARB2A ARFGAP2 ARFGEF1 ARFRP1 ARHGAP24 ARHGAP31 ARHGAP45 ARL6IP4 ARMC8 ARMH1 ARPC5L ARRDC2 ASB6 ASXL2 ATAD2B ATAD3A ATP11C ATP5MF-PTCD1 ATP5MJ B3GALT4 BAX BBX BCL2L2-PABPN1 BIRC6 BLTP1 BMPR2 BORCS6 BRD3OS BRMS1 CACTIN CAST CBX7 CCDC137 CCDC85B CCDC88A CD163 CD81 CDC73 CDK10 CDK14 CDYL2 CEBPB CEMIP2 CENATAC CEP350 CES2 CFAP298 CFD CHCHD10 CHCHD3 CHIC1 CHMP6 CIRBP CLASP2 CLOCK CMTM2 CNOT1 CNOT11 CNOT4 CNTRL CORO1B CPNE8 CSGALNACT2 CSNK2A2 CSPP1 CTHRC1 CUL1 CYB561A3 DBP DCAF5 DCTN4 DEDD2 DENND1B DESI2 DIAPH2 DMTF1 DMXL1 DMXL2 DNAJC13 DNASE2 DOCK11 DOK2 DPH1 DPYD ECPAS ENTREP2 EPC2 EPG5 EPS15 ERLIN1 ESRRA EXOC6 FAM13B FARSA FBXL12 FCGRT FGD4 FGD6 FKBP5 FNDC3A FOXN2 FPGS FRYL GALNT3 GALNT7 GANC GCDH GCNT2 GLCE GMFG GPANK1 GRB10 H1-10 H1-4 H2AC8 H4C16 H4C2 HBZ HDGFL2 HDHD5 HEATR5B HELZ HERC4 HIBCH HIPK1 HNRNPA0 HOOK3 HS2ST1 HSF1 IER2 IKZF1 IL15 IMP4 INO80D INO80E INTS6 INTS6L IPCEF1 IPO11 IRAK3 ITSN2 JAK2 JAZF1 KANSL1L KAT2B KCNRG KCTD9 KIDINS220 KIF13B KLF16 KLHDC10 KLHL2 L2HGDH L3HYPDH LAMB1 LATS1 LFNG LIX1L LNPEP LONP2 LPXN LRCH1 LRRC45 LRRC47 LRRC8D LRRFIP2 LSM4 LTB LYRM9 MAP2K6 MAP3K1 MAP3K20 MAP4 MAP4K3 MAZ MBNL3 MCRS1 MCTP1 MCTP2 MED1 MED14 MEF2A MFNG MICOS13 MICU1 MKLN1 MLANA MOAP1 MOB2 MPP7 MRPS34 MS4A14 MTM1 MUTYH MVD MYCBP2 MYO9A NBPF15 NCOA3 NCOA7 NCOR1 NDUFA1 NDUFA11 NEURL4 NFAT5 NHSL1 NINJ1 NIPBL NKTR NME8 NME9 NSL1 NSMAF NT5C NUDT16L1 OPRM1 ORC3 OSBPL9 OTUD4 PABPN1 PACC1 PARP8 PBRM1 PCNX1 PDAP1 PDK3 PDS5B PDXP PEAK1 PELI3 PEX11B PFKL PGAP3 PHACTR2 PHC3 PHIP PHKB PIAS1 PIH1D1 PIK3CA PIP5K1B PITPNB PLCL2 PLD4 PLEKHA8 PLXDC2 PPA2 PPIAL4D PPIAL4E PPIAL4F PPP1R12A PPP1R21 PPP3CB PSMD1 PTCD1 PUM1 PXK RAB27A RAB3GAP2 RAB6A RABL6 RALGAPA2 RASA1 RASA2 RBMS1 RCAN1 REC114 RFX3 RIC1 RNF126 RNF217 ROCK1 ROCK2 RPS6KA3 RPS6KB2 RSPRY1 RSRC1 RUNDC1 SAMSN1 SAMTOR SASH1 SCAND1 SDF4 SEC24B SERF1A SERF1B SESN1 SET SH2B1 SHOC1 SIAE SIGMAR1 SLC16A5 SLC25A53 SLC30A7 SLC35A1 SLC8A1 SMG1 SMG7 SMIM13 SMN1 SMN2 SNF8 SNTB2 SOX5 SPIN1 SPTLC2 SSU72 STAU2 STMN3 STRN SUMF2 SYNE1 TAB2 TAOK1 TBC1D5 TCTN1 TENT2 TEX22 TFAP4 TFEC TIAL1 TLE4 TMED8 TMEM129 TMEM131 TMEM131L TMEM144 TMEM165 TMEM250 TMEM39A TMSB10 TMTC2 TNPO3 TOMM40 TRADD TRIM11 TRIR TRPS1 TSEN54 TSTD1 TUT1 TXLNB UBE2E3 UBE4A UBN2 UBR5 UCK1 URM1 USF2 USO1 USP15 USP24 USP34 USP8 UST UTP6 UTRN VAV3 VCAN VPS13B VPS37A VWA8 WAC WDR44 WDR5 WDR88 WDSUB1 XKR8 XPR1 XRCC4 YOD1 ZBTB22 ZC3H13 ZDHHC20 ZEB2 ZFC3H1 ZFP41 ZFR ZMAT3 ZNF16 ZNF263 ZNF324B ZNF428 ZNF439 ZNF48 ZNF747 ZNF81 ZSCAN18

Column: 41398_2017_50_MOESM2_ESM.csv--Gene_exon_counts_analysis
Caption: An overview of the RNA-Seq data analysis pipeline was given in Supplementary Fig. **1**  Supplementary Table 1
Genes (270): ABHD17A ACER3 AFF4 AGFG1 AKAP13 AKR7A2 ALG13 ANK3 ANKIB1 AP1G1 ARFGEF1 ARHGAP24 ARID2 ARIH1 ARL6IP4 ARMC2 ARPC3 ARPC5L B3GALT4 BAX BBC3 BIRC6 BLTP1 BMPR2 BORCS6 BRMS1 BTBD7 CCDC28A CCDC85B CCDC93 CCNB1 CCNL1 CD163 CDK10 CEP350 CEP68 CHMP6 CIRBP CLASP1 CLASP2 CLOCK CMTM2 CNBP CNOT1 CNTRL CSGALNACT2 CSNK1G1 CYB561A3 DCTN4 DEDD2 DISC1 DMTF1 DMXL1 DNAJC13 DNASE2 DOCK10 DOCK11 DOCK7 DOCK9 DOK2 DPYD DSN1 ECPAS EIF2S2 EPG5 EYS FAM13B FAM174A FARSA FBXL12 FCGRT FGD4 FNDC3A FRYL GCDH GDAP2 GMFG GPR52 GRB10 GTF2H5 H1-10 H1-4 H3-5 H4C16 H4C2 H4C9 HDGFL2 HDHD5 HEATR5B HELZ HIPK1 HNRNPA0 HOOK3 IER2 IKZF1 IKZF3 IMP4 INO80D IPCEF1 IPO8 IRAK3 ISY1 ITSN2 JAZF1 KDM4C KDM6A KIDINS220 KPNA4 L3MBTL3 LATS1 LFNG LIX1L LONP2 LPP LRIG2 LRRC8C LTB MACIR MAGEF1 MASP2 MAT2A MBNL3 MED1 MED14 MEF2A MGA MICOS13 MKLN1 MOAP1 MRPL58 MRPS34 MRTO4 MSH6 MXRA8 MYCBP2 MYO9A NBPF10 NBPF15 NCKAP1L NCOA3 NCOR1 NDUFA1 NDUFA11 NF1 NFAT5 NFYA NKTR NSD1 NSMAF NUDT16L1 NUFIP2 OGT OMG OTUD4 PARP4 PBRM1 PCNX1 PDK3 PEAK1 PEX11B PHC3 PHIP PHKB PIAS1 PIH1D1 PIKFYVE PLXDC2 PMVK POLR2G PPP1R21 PPP3CB PRDM10 PRR14L PRUNE2 PSMB1 PSMD7 PUM1 PXK RAB3GAP2 RABGAP1 RABL6 RALGAPA2 RASA2 RBM27 RC3H2 REV1 RFWD3 RIC1 ROCK2 RPS6KB2 RSBN1 SAMD1 SBNO1 SCAF8 SDF4 SEC24A SEC24B SET SETD7 SHOC1 SIAE SLC16A7 SMG1 SNF8 SNRPD1 SOS1 SPATS2 SPTLC2 STAU2 STK38 STRN STT3A STX6 SYNE1 SYNRG TAOK1 TARDBP TASOR2 TENT4B THOC2 TMEM131 TMEM131L TMEM144 TMEM250 TMEM39A TMSB10 TNFSF13 TNKS2 TNPO3 TOMM40 TRADD TRAF6 TRAPPC2L TRAPPC6A TRIM33 TRIR TRPS1 TSTD1 TTBK2 TTC17 TUT1 UBE4A UBN2 UBR5 UBXN7 UCK1 URM1 USF2 USP15 USP34 UTRN UTY VCAN VPS13B WDR5 WDR7 XPR1 YOD1 ZBTB20 ZC3H11A ZFC3H1 ZMAT3 ZNF106 ZNF207 ZNF263 ZNF428 ZNF562 ZNF747 ZNF816 ZNF852

Column: 41398_2017_50_MOESM5_ESM.csv--Gene_body_counts_analysis
Caption: equal amount of up- and down-regulation in current compared to never PTSD. In total, **4**  Supplementary Table 4
Genes (25): ANO5 CES2 CFD FOXN2 L3HYPDH LIX1L LONP2 MED1 PABPN1 PACC1 PDXP PEX11B PTCD1 RAB6A RSPRY1 SLC25A53 SMN1 SMN2 SNF8 SOX5 SSU72 TCTN1 TXLNB UST YOD1

Column: 41398_2017_50_MOESM5_ESM.csv--Gene_exon_counts_analysis
Caption: equal amount of up- and down-regulation in current compared to never PTSD. In total, **4**  Supplementary Table 4
Genes (25): ACER3 ANK3 BRMS1 BTBD7 CCDC28A DOCK9 DSN1 EIF2S2 FBXL12 HDGFL2 HEATR5B LONP2 LRRC8C MACIR MASP2 PEX11B PRUNE2 PSMD7 RFWD3 SLC16A7 SPATS2 STX6 UCK1 WDR5 YOD1

Column: 41398_2017_50_MOESM3_ESM.csv--Discovery
Caption: expression was also examined for previously implicated genes. We used the same list of **2**  Supplementary Table 2
Genes (30): ADCYAP1 ADCYAP1R1 BBC3 BDNF CASP2 COMT DBH DRD2 DSCAM FKBP5 FRRS1 GABRA2 IL16 IL18 MAN2C1 NPY NR3C1 PMEPA1 RGS2 RORA S1PR1 SHOC1 SLC6A3 SLC6A4 SMIM1 SOD1 STAT5B TET1 TLL1 TXNRD1
